Paper: PMC12255709
Gene lists read by software from the paper's tables and supplementary files (Rummagene). Names were converted to human gene symbols, whatever the organism studied; row order is not kept.

Column: 43856_2025_Article_1003.nxml-Table_1-Nearest_Gene; 43856_2025_1003_MOESM6_ESM.xlsx-MTAG_GWAS_loci-Unnamed_1
Genes (10): CCDC91, COL11A1, ETFA, MMS22L, OTOG, POLR1F, RAB28, RAD9A, SFRP4, SLC38A6

Column: 43856_2025_1003_MOESM9_ESM.xlsx-Colocalization-Unnamed_4
Genes (25): ALDH3B2, CCDC91, COL11A1, EHBP1L1, EPDR1, ETFA, GRK2, GSTP1, HIF1A, ISL2, KAT5, L3HYPDH, NEIL1, PLEKHA7, PTHLH, RAB28, RAD9A, RCN2, RNASEH2C, RNPC3, RPS6KB2, SCAPER, TCIRG1, TWIST1, UBE2Q2

Column: 43856_2025_1003_MOESM10_ESM.xlsx-Top_MR_results-Unnamed_1
Genes (28): ALDH3B2, CCDC91, COL11A1, EHBP1L1, EPDR1, ETFA, GSTP1, HIF1A, ISL2, KAT5, L3HYPDH, MMS22L, NEIL1, OTOG, PLEKHA7, PTHLH, RAB28, RAD9A, RCN2, RNASEH2C, RNPC3, RPS6KB2, SCAPER, SFRP4, SLC38A6, TCIRG1, TWIST1, UBE2Q2

Column: 43856_2025_1003_MOESM11_ESM.xlsx-Full_MR_results-Unnamed_1
Genes (10): CCDC91, COL11A1, EPDR1, ETFA, ISL2, PTHLH, RAD9A, RCN2, RNASEH2C, SCAPER
